Paper: PMC4669106
Source: Rummagene, which extracts columns of genes from supplementary tables. Genes are given as human symbols even where the study used another organism, and not in the table's order.

Column: pone.0143969.s005.docx-0-Spot_Description_Gene_Molecular_Function_Location_No_Symbol_2
Caption: status of thioredoxin (Trx), whilst PRDX2 knockdown causes a ROS increase [33]. Cytosolic PRDX2 (**S3 Table**)  GO annotation of all proteins identified showing molecular function and cellular location.(DOCX)  Click here for additional data file
Genes (30): STIP1, EIF3I, CTSZ, PDHB, SET, SERPINA12, PFDN2, NME2, LGALS1, HSPA9, GAPDH, EIF5A, EEF1A1, PSMA1, PSMC6, RPLP0, PRDX4, ENO1, CLCA4, TARDBP, ENO3, SRSF1, MTAP, PRDX2, IDH3A, ANXA1, YWHAE, HMGB1, CFL1, NACA
